Gene lists read by software from the paper's tables and supplementary files (Rummagene). Names were converted to human gene symbols, whatever the organism studied; row order is not kept.

Genes (9): AMHR2, CASP1, CCL2, CCL3, CD163, FCGR3A, IL7R, PDK4, SULT1C2
Column: 41598_2023_Article_36508.pdf-5-CD14

Genes (10): CCL15, CTSL, CXCL5, CXCL8, FN1, ISG15, MT1G, MT2A, OLR1, SPP1
Column: 41598_2023_Article_36508.pdf-5-Unnamed_0

Genes (9): CCL22, CD2, CD40, CD80, CD86, CTNNAL1, FABP4, FGL2, IL1R1
Column: 41598_2023_Article_36508.pdf-5-Unnamed_1

Paper: PMC10256772
